Gene lists read by software from the paper's tables and supplementary files (Rummagene). Names were converted to human gene symbols, whatever the organism studied; row order is not kept.

Genes (27): AAK1 ABI3 ACLY ADCK5 AGT AKR1B1 AKT1 ALOX15B AR ARPC1B ASF1A ASPH ATF7IP ATM AURKA AXL BAG3 BCL6 BHLHE40 BLK BLVRA BMI1 BRAF BRCA1 BRD7 BTG3 CAV1
Column: DataSheet_1.docx-0-Table_S1_senescence-related_genes
Caption: gene list including 278 cellular senescence-related genes was extracted from the CellAge database (https://genomics.senescence.info/cells/, **Supplementary Table 1**)  Click here for additional data file

Genes (28): CAVIN1 CBX7 CBX8 CCN1 CCND1 CDK1 CDK18 CDK2AP1 CDK4 CDK6 CDKN1A CDKN1B CDKN1C CDKN2A CDKN2AIP CDKN2B CEBPB CENPA CHEK1 CIP2A CKB CPEB1 CSNK1A1 CSNK2A1 CTNNAL1 CXCL1 CXCL8 WWP1
Column: DataSheet_1.docx-0-Table_S1_senescence-related_genes_1

Genes (28): DHCR24 DHX9 DLX2 DPY30 DUSP16 DUSP3 E2F1 EHF ENDOG EPHA3 ERRFI1 ETS1 ETS2 EWSR1 EZH2 FASTK FBXO31 FOS FOXM1 FOXO3 FXR1 G6PD GATA4 GKN1 GLB1 GNG11 GRK6 XAF1
Column: DataSheet_1.docx-0-Table_S1_senescence-related_genes_2

Genes (28): HDAC1 HDAC4 HEPACAM HIVEP1 HJURP HK3 HMGB1 HRAS HSPA5 HSPB2 ID1 ID4 IFNG IGFBP1 IGFBP3 IGFBP5 IGFBP6 IL1A ING1 ING2 IRF3 IRF5 IRF7 ITGB4 ITPK1 ITPKB ITSN2 YAP1
Column: DataSheet_1.docx-0-Table_S1_senescence-related_genes_3

Genes (28): DDB2 DEK DGCR8 PROX1 PRPF19 PSMB5 PSMD14 PTTG1 RAD21 RAF1 RB1 RBP2 RBX1 RNASEL RPS6KA6 RSL1D1 RUNX1 RUVBL2 SELENOH SENP1 SENP2 SENP7 SERPINE1 SFN SGK1 SIK1 SIN3B YPEL3
Column: DataSheet_1.docx-0-Table_S1_senescence-related_genes_4

Genes (28): KCNJ12 KDM4A KDM5B KL KSR2 LATS1 LEO1 LGALS3 LIMA1 LIMK1 MAD2L1 MAGEA2 MAGOH MAGOHB MAP2K1 MAP2K2 MAP2K3 MAP2K6 MAP2K7 MAP3K6 MAP3K7 MAP4K1 MAPK12 MAPK14 MAPKAPK5 MARCHF5 MAST1 ZFP36
Column: DataSheet_1.docx-0-Table_S1_senescence-related_genes_5

Genes (27): MATK MCL1 MCRS1 MDH1 MECP2 MMP9 MOB3A MORC3 MVK MXD4 MYC MYLK NADK NANOG NDRG1 NEK1 NEK4 NEK6 NFE2L2 NINJ1 NOTCH3 NOX4 NR2E1 NTN4 NUAK1 OTX2 ZMAT3
Column: DataSheet_1.docx-0-Table_S1_senescence-related_genes_6

Genes (28): P3H1 PAK4 PATZ1 PBRM1 PCGF2 PDCD10 PDIK1L PDPK1 PDZD2 PEBP1 PEX19 PIAS4 PIK3C2A PIK3R5 PIM1 PKM PLA2R1 PML PMVK PNPT1 POT1 POU5F1 PPM1B PPM1D PRKCD PRKCH PRMT6 ZNF148
Column: DataSheet_1.docx-0-Table_S1_senescence-related_genes_7

Genes (27): SIRT1 SIRT6 SIX1 SLC13A3 SLC16A7 SMARCA4 SMARCB1 SMG1 SMURF2 SNAI1 SOCS1 SOD1 SORBS2 SOX2 SOX5 SP1 SPIN1 SPOP SRC SREBF1 SRSF1 STAT5B STK32C STK40 SUPT5H SYK TACC3
Column: DataSheet_1.docx-0-Table_S1_senescence-related_genes_8

Genes (26): TBX2 TERF2 TERT TFAP4 TFDP1 TGFB1I1 TLR3 TMSB4X TNFSF13 TNFSF15 TOP1 TP53 TP63 TPR TRIM28 TRPM8 TXN TXNIP TYK2 UBTD1 USP1 VEGFA VENTX WNT16 WNT2 WRN
Column: DataSheet_1.docx-0-Table_S1_senescence-related_genes_9

Paper: PMC9441960
